Paper: PMC11156708
Gene lists read by software from the paper's tables and supplementary files (Rummagene). Names were converted to human gene symbols, whatever the organism studied; row order is not kept.

Column: mmc1.docx-0-Antigen
Genes (5): ACE2, GAPDH, KRT5, SCGB3A2, TMPRSS2
